Paper: PMC3184254
Gene lists read by software from the paper's tables and supplementary files (Rummagene). Names were converted to human gene symbols, whatever the organism studied; row order is not kept.

Column: v1.xml-Table_1-Target
Genes (16): DNMT1 DOT1L EZH2 KAT5 KDM4E KMT2A KMT5A PRDM1 PRDM10 PRDM12 PRMT1 PRMT3 SETD7 SMYD3 SUV39H1 SUV39H2
